Paper: PMC7794364 (part 2 of 2)
Source: Rummagene, which extracts columns of genes from supplementary tables. Genes are given as human symbols even where the study used another organism, and not in the table's order.

Column: 41540_2020_161_MOESM3_ESM.xlsx-Neurospheres_Exome-CGC_Translocation_Partner
Caption: Supplementary File 3
Genes (50): ALK, BCL6, BRAF, CBFB, CIITA, CREBBP, CRLF2, DUX4, ERG, ETV1, ETV4, ETV6, EWSR1, FGFR1, FIP1L1, FUS, HMGA2, IGL, IL2, KMT2A, MALT1, MECOM, MLLT10, MRTFA, MYC, NFIB, NPM1, NTRK1, NUP98, PAX3, PAX5, PDGFRB, PLAG1, PPARG, RAF1, RARA, RBM15, RET, RUNX1, SRGAP3, SSX1, SUZ12, TCF3, TEC, TFE3, TNFRSF17, TRA, TRB, TRD, USP6

Column: 41540_2020_161_MOESM3_ESM.xlsx-NSP_Unique_-_PPH2_predictions-Gene_Sym
Caption: Supplementary File 3
Genes (496): ACADSB, ACO1, ACR, ACSM5, ACTL9, ACY3, ADAM15, ADAMTS2, ADARB2, ADGRE1, ADGRF3, ADGRF5, ADGRG4, ADO, AEBP1, AGFG2, AHDC1, AHNAK2, AIPL1, AKAP17A, ALMS1, AMZ1, ANKLE2, ANKRD27, ANKRD52, ANO7, ANO9, AP1B1, AP1G2, APEX1, AQP12B, AQP7, ARAP3, ARHGAP21, ARHGAP22, ARMCX6, ARSF, ASB18, ATG2A, ATP10A, ATP4A, ATRX, B9D2, BCAR1, BCL9L, BOC, BTNL9, C1QTNF12, C1QTNF9B, C6orf15, C8G, CACNA1H, CACNG6, CAMTA2, CAP1, CARD8, CARS2, CASKIN2, CBY2, CCDC110, CCDC88B, CCDC9, CD6, CDC27, CDC42BPG, CDC42EP1, CDHR5, CDRT15, CELSR2, CEP126, CFAP54, CGAS, CHD5, CHD9, CHDH, CLCNKB, CLEC18A, CLIP2, CNGB1, COASY, COL18A1, COL24A1, COX10, CPA5, CPZ, CRB2, CROCC, CSPG4, CTAGE6, CYP2A7, CYP4V2, CYSRT1, DEFB108B, DENND2B, DGKZ, DHDDS, DHX33, DIDO1, DISP1, DMAC1, DMRT3, DMWD, DNAAF1, DNAH11, DNAI4, DOCK6, DOCK7, DRC8, DST, DTX1, DUSP6, DZIP1L, E2F2, EEA1, EEF2K, ELAPOR1, ELOA2, ENG, EPHA10, ERICH6B, ESS2, EXO5, EXPH5, EYS, FAHD1, FAM131C, FAM135A, FAM178B, FAM180B, FAM181B, FAM185A, FAM186A, FAM193A, FAM47C, FAM90A1, FAT2, FBLIM1, FBXO46, FFAR1, FFAR3, FFAR4, FGF21, FGFR4, FLVCR1, FN1, FNDC1, FOXA1, FOXR2, FRG1, FRG2B, FRG2C, FUT5, GASK1A, GATA2, GATD3, GGH, GGT6, GLI4, GLOD4, GPR108, GPR50, GPRIN2, GRIN3B, HAP1, HCAR2, HEPACAM, HGFAC, HLA-A, HLA-B, HLA-DPB1, HLX, HRNR, HTT, IFT70A, IGDCC3, IGSF3, IL17RC, IL17REL, IL32, IL38, ILDR1, IMP4, INPP4A, IQCN, IRF3, IRX2, ITGA2B, ITIH5, KANSL1, KATNIP, KCNJ12, KCTD3, KDELR3, KIF16B, KIF2B, KIF7, KIR2DL1, KIR2DS4, KLC2, KLHDC7A, KLHDC7B, KLHL33, KMT2C, KNL1, KRI1, KRT1, KRT35, KRT5, KRT6B, KRT79, KRTAP10-1, KRTAP10-10, KRTAP10-2, KRTAP10-3, KRTAP10-9, KRTAP2-1, KRTAP3-2, KRTAP4-1, KRTAP4-2, KRTAP5-5, KRTAP5-7, KRTAP5-8, KRTAP9-2, KRTAP9-8, L1TD1, LAD1, LAMA5, LAMC3, LATS2, LENG9, LGALS9B, LILRA1, LILRB1, LRRC24, LRRC25, LTBP4, LURAP1L, LZTS1, MADCAM1, MAGEC1, MAGIX, MAN1B1, MAN2B2, MAST4, MBD4, MCAM, MCHR1, MEAK7, MED17, MEP1B, MFSD6, MICALL2, MMP8, MOS, MPEG1, MROH6, MTRF1L, MUC16, MUC21, MUC5B, MUC6, MUS81, MYH6, MYOM3, NACAD, NALF2, NAXE, NBEAL2, NBPF1, NES, NFATC1, NFATC4, NINL, NISCH, NLE1, NOBOX, NOTCH2, NPAP1, NPW, NUP62, OAS3, OBSCN, OR10A2, OR10H5, OR1S1, OR2A14, OR3A3, OR52J3, OR52K1, OR52N2, OR5L2, OR5W2, OR6B3, OR6Q1, OR7A17, OR7E24, OR7G3, OR8D4, OXCT2, P2RY2, PADI3, PAX9, PCDHA5, PCDHB11, PCDHB13, PCDHB15, PCDHB6, PCDHB8, PCDHB9, PCNX3, PCYOX1, PCYOX1L, PDE4DIP, PER3, PFAS, PHC2, PI4K2B, PITPNM1, PKD1, PKP2, PLA2G4F, PLEKHG2, PLEKHG4B, PLIN4, PLIN5, PLXNB3, PM20D1, PMS2, PODN, POLE4, POM121, POTED, PPIAL4G, PRAMEF1, PRAMEF11, PRDM15, PRDM16, PRND, PROSER2, PRR14, PRRC2A, PRRG2, PRSS3, PRSS53, PRSS55, PRSS57, PRTN3, PRX, PSG9, PTGDR2, PTPRH, PTPRN2, PTX4, RALBP1, RASGRP4, RASSF6, RBMX, RBMXL3, RFPL2, RFX1, RGMA, RHBDF2, RHOT2, RHPN2, RIC3, RIF1, RIOX1, RLIM, RNF222, ROM1, ROR2, RPL8, RREB1, RTP2, RUNDC1, RXFP4, SAXO5, SBK2, SCRT1, SCUBE1, SDR39U1, SEC14L2, SEC14L4, SERPINI2, SETX, SFI1, SIGLEC1, SIK1, SIM1, SIX5, SLC14A1, SLC14A2, SLC16A6, SLC16A9, SLC1A5, SLC25A45, SLC2A13, SLC2A3, SLC6A20, SLC9A3, SLFN11, SMCR8, SOD3, SP110, SPATA31F1, SPATC1L, SPRR1A, SPTBN2, SPTBN4, SPTBN5, SRGAP2, SRMS, STARD13, STH, STK36, SYNJ1, TAF1C, TAS1R3, TAS2R31, TAS2R42, TBC1D22A, TBCD, TBX4, TCF7, TEKT4, TGIF2LX, THAP4, THBD, TINAGL1, TMED5, TMEM119, TMEM184A, TMEM270, TMEM278, TMEM44, TMEM92, TNRC18, TOGARAM2, TOP1MT, TPSAB1, TPSD1, TRIL, TRIM66, TRIOBP, TRMT9B, TROAP, TSNARE1, TSPOAP1, TSPYL1, TSSC4, TSTD2, TUBA3E, TUBGCP6, TXNDC2, UBXN11, UGT1A7, UGT2B11, UGT2B28, ULK4, UPK3B, USP18, USP42, VARS2, VASN, VCF2, VENTX, VN1R5, VSIG10L, VWF, WBP1L, WDR90, WLS, WNK2, XIRP1, YDJC, ZAN, ZBTB4, ZFHX3, ZFYVE28, ZGPAT, ZHX2, ZKSCAN7, ZNF141, ZNF181, ZNF229, ZNF282, ZNF469, ZNF568, ZNF626, ZNF676, ZNF705A, ZNF814, ZNF837, ZNF853, ZNF91, ZP1

Column: 41540_2020_161_MOESM3_ESM.xlsx-U87MG_Unique_-_PPH2_predictions-Gene_Sym
Caption: Supplementary File 3
Genes (324): ABCA7, ABCB1, ABCC5, ABLIM2, ACACA, ACE2, ACOT4, ADAMTS18, ADGRG2, ADSS1, AFG1L, AHNAK2, AKAP9, ALAS1, ALAS2, ALCAM, ALPG, ANKRD36B, AOAH, AP3D1, ARHGEF26, ARSD, ARSF, ATN1, ATXN3, B3GALT4, BAHD1, BCAM, BCL9, BCLAF1, BLM, BMP8B, BRD10, BSN, C16orf82, C19orf44, C1orf21, CALML5, CBX6, CCDC8, CCL4, CD200R1L, CDC27, CDH8, CDHR5, CELSR2, CEP164, CEP350, CFAP54, CFTR, CHD3, CHRNB3, CHST15, CILP2, CLCNKA, CLCNKB, CNOT4, COL11A2, COL12A1, COL20A1, COL26A1, COLEC12, CRP, CTBP2, CTDSP2, CTSF, CUL9, CWH43, CYB5D2, CYP2A7, CYP4F2, DCHS1, DDR1, DIP2A, DIPK1C, DISP1, DISP3, DLGAP3, DMXL1, DNASE1, DNLZ, DSCAML1, DSPP, EEF1A2, EFHC2, EIF4G1, EPHA10, EPHA2, ERICH6B, ETV4, EVPL, FAHD2B, FAM110D, FAM120AOS, FAM185A, FCGR3A, FETUB, FIRRM, FLG, FMNL1, FRG1, FRG2B, FRG2C, GASK1B, GCNA, GDPD4, GGCX, GHSR, GLIS1, GOLGA1, GOPC, GPN2, GPRIN2, GPRIN3, GRHL2, GRIPAP1, GSE1, GYPB, HDAC5, HIF1AN, HLA-B, HLA-C, HMGXB3, HOXB6, HPCA, HPDL, HRNR, HS6ST1, IFITM5, IGSF3, IL33R, INSC, IQCN, ITGAE, JCAD, JKAMP, KCNJ12, KHNYN, KIR2DL1, KIR2DL3, KIR2DL4, KIR2DS4, KIR3DL1, KMT5A, KRTAP10-1, KRTAP12-2, L3MBTL1, LAMA1, LAMA4, LAMA5, LAMTOR5, LILRB2, LIMD1, LZTS2, MAGEC1, MAMDC4, MAN2B1, MAP1B, MAP4K5, MAVS, MDC1, MDGA2, MEIS1, MIER1, MLLT6, MOCOS, MPP2, MTCH2, MTERF3, MUC16, MUC2, MUC5B, MVP, MYBPC1, MYO15A, MYO18B, MYRIP, NBPF14, NBPF20, NCOR1, NLRP6, NMU, NOMO1, NOMO3, NOXA1, NPAS3, NRIP2, NTN4, NUTM2A, NYAP1, NYAP2, ODC1, ODF1, OR11L1, OR13C5, OR2A1, OR2T29, OR4X1, OR5H1, OR5L2, OR6C74, OR8B3, OTUD7B, PABPC1, PABPC3, PAPOLG, PARP4, PCDHA3, PCNX3, PDE4DIP, PDXDC1, PEAR1, PHF14, PIH1D1, PLA2G3, PLIN4, PNN, POMGNT1, POTEF, POU3F4, PPL, PRAMEF13, PRAMEF19, PRAMEF22, PRDM9, PRSS1, PRSS3, PSD3, PTF1A, PTP4A3, PTPN21, QRFPR, RAET1L, RBMXL2, RECQL4, RFPL4A, RGPD3, RGPD4, RGPD8, RHBDD3, RHPN2, RNASEH2A, RNPC3, RP1L1, RPS6KC1, RPUSD4, RRP1, RRP12, RRP1B, RYR1, SACS, SALL1, SAMD4B, SAXO5, SAXO6, SBSPON, SCAND3, SCGB1C1, SDHA, SECTM1, SFSWAP, SH3BP4, SIGLEC1, SIRPG, SLC25A5, SLC27A1, SLC4A1, SLC6A7, SLFN13, SMR3A, SNED1, SNX18, SPATA31F1, SRRT, ST8SIA2, STEAP1B, STRIP2, STRN, SUSD2, SVIL, SYNE1, TAF1C, TAS2R43, TBC1D9B, TCHH, TEKT4, TFEB, TGFB3, TMEM120A, TMEM14B, TMPRSS5, TNRC6B, TPSAB1, TROAP, TTC21B, TTLL12, TTN, UNC13D, UPK3A, UPK3BL1, USP2, USP36, USP6, VCF2, WDR37, WDR6, WWC1, XPO6, ZBED11, ZNF19, ZNF205, ZNF236, ZNF267, ZNF324, ZNF438, ZNF45, ZNF467, ZNF587, ZNF607, ZNF675, ZNF683, ZNF695, ZNF708, ZNF77

Column: 41540_2020_161_MOESM3_ESM.xlsx-ETC-U87MG-Gene_Sym
Caption: Supplementary File 3
Genes (50): AIFM3, ATP5MC1, ATP5PO, C5orf63, COX4I1, COX6C, COX7A2L, CYB5B, CYBA, CYBRD1, CYC1, ENOX1, ERO1B, ETFA, ETFB, ETFDH, FA2H, FADS2, FDX2, FDXR, GLRX, NDUFA10, NDUFA11, NDUFA3, NDUFA6, NDUFA7, NDUFA8, NDUFA9, NDUFB10, NDUFB7, NDUFC2, NDUFS1, NDUFS4, NDUFS6, NDUFS7, NDUFS8, NDUFV2, NDUFV3, SDHA, SDHAF2, SDHB, STEAP1, STEAP2, TMX4, TXN, TXNL1, TXNRD1, UCP3, UQCRB, WDR93

Column: 41540_2020_161_MOESM3_ESM.xlsx-ETC-U87MG-NSP_Genes; 41540_2020_161_MOESM3_ESM.xlsx-ETC-U87MG-Vlookup; 41540_2020_161_MOESM3_ESM.xlsx-ETC-Neurospheres-Gene_Sym
Caption: Supplementary File 3
Genes (48): AIFM3, ATP5MC1, ATP5PO, COX4I1, COX6C, COX7A2L, CYB5B, CYBA, CYBRD1, CYC1, ENOX1, ERO1B, ETFA, ETFB, ETFDH, FA2H, FADS2, FDX2, FDXR, GLRX, NDUFA10, NDUFA11, NDUFA3, NDUFA6, NDUFA7, NDUFA8, NDUFA9, NDUFB7, NDUFC2, NDUFS1, NDUFS4, NDUFS6, NDUFS7, NDUFS8, NDUFV2, NDUFV3, SDHA, SDHAF2, SDHB, STEAP1, STEAP2, TMX4, TXN, TXNL1, TXNRD1, UCP3, UQCRB, WDR93

Column: 41540_2020_161_MOESM3_ESM.xlsx-ETC-U87MG-Hugo_Symbol
Caption: Supplementary File 3
Genes (53): AIFM3, ATP5MC1, ATP5PD, ATP5PO, COX4I1, COX6C, COX7A2L, CYB5B, CYBA, CYBRD1, CYC1, ENOX1, ERO1B, ETFA, ETFB, ETFDH, FA2H, FADS2, FDX2, FDXR, GLRX, NDUFA10, NDUFA11, NDUFA3, NDUFA6, NDUFA7, NDUFA8, NDUFA9, NDUFB10, NDUFB6, NDUFB7, NDUFC2, NDUFS1, NDUFS4, NDUFS6, NDUFS7, NDUFS8, NDUFV2, NDUFV3, NOX5, SDHA, SDHAF2, SDHB, STEAP1, STEAP2, TMX1, TMX4, TXN, TXNL1, TXNRD1, UCP3, UQCRB, WDR93

Column: 41540_2020_161_MOESM3_ESM.xlsx-ETC-Neurospheres-Hugo_Symbol
Caption: Supplementary File 3
Genes (52): AIFM3, ATP5MC1, ATP5PD, ATP5PO, COX4I1, COX6C, COX7A2L, CYB5B, CYBA, CYBRD1, CYC1, ENOX1, ERO1B, ETFA, ETFB, ETFDH, FA2H, FADS2, FDX2, FDXR, GLRX, NDUFA10, NDUFA11, NDUFA3, NDUFA6, NDUFA7, NDUFA8, NDUFA9, NDUFB6, NDUFB7, NDUFC2, NDUFS1, NDUFS4, NDUFS6, NDUFS7, NDUFS8, NDUFV2, NDUFV3, NOX5, SDHA, SDHAF2, SDHB, STEAP1, STEAP2, TMX1, TMX4, TXN, TXNL1, TXNRD1, UCP3, UQCRB, WDR93

Column: 41540_2020_161_MOESM3_ESM.xlsx-Summary_sheet-Unique_genes_Neuro
Caption: Supplementary File 3
Genes (464): ABCD1, ABHD6, ACR, ADAM23, ADAMTS15, ADARB2, ADK, ADM, ADO, ADRB1, AFM, AGFG2, AGTPBP1, AIPL1, AJM1, AKAP17A, AKAP6, AKIRIN2, ALDH1L1, AMZ1, ANKRD44, ANKRD65, ANP32E, AP1G2, AP1S1, AP3M2, APEX1, ARAP2, ARFRP1, ARHGAP27, ARHGEF19, ARMC12, ARMCX6, ASIC2, ATG9B, ATOH7, AVPR2, B9D2, BCL10, BIRC3, BMERB1, BMP8A, BTN2A2, C14orf93, C6orf120, C6orf15, CACNB3, CACNG1, CACNG6, CAPNS2, CASKIN2, CASTOR1, CASZ1, CAVIN3, CC2D1A, CCDC9B, CCL22, CD1D, CD8A, CDR2, CDRT4, CEP128, CGA, CGB7, CHCHD5, CHD9, CHRND, CHRNE, CHST13, CITED2, CLDN5, CLEC17A, CLIP2, CNDP2, CNOT11, COA5, COMMD4, COMMD7, CORO1A, CRH, CRTC2, CRY2, CSNK1G2, CT47B1, CTAGE6, CWC15, CYGB, CYP2W1, CYSLTR2, CYSRT1, CYTH3, DCAF12, DCP1A, DDX17, DDX56, DEFB131A, DENND1A, DGKK, DHDDS, DHX33, DIAPH3, DND1, DRC8, DUSP18, E2F2, E2F3, EDDM3B, EEF2KMT, EHD3, EID2B, EMC2, ENG, ENTPD2, EOLA1, EPN1, ETF1, ETHE1, ETV6, EXOC3, EXT1, FAIM2, FAM107A, FAM107B, FAM135A, FAM13C, FAM181B, FAM193B, FAM43A, FAM47C, FANK1, FASTK, FBLIM1, FBXO46, FBXW7, FERMT3, FFAR1, FFAR4, FITM2, FLII, FLT3LG, FOXA1, FOXD4L3, FOXL2, FOXO4, FOXR2, FSCN1, FTH1, FURIN, GAPDH, GATA2, GBX1, GCLM, GDPD5, GGT6, GJA5, GJC2, GLOD4, GOLGA6L10, GPX1, GRAMD1A, GTPBP8, GUCY1B1, GYPA, GYPC, H3-5, HAPLN1, HAPLN2, HAPLN4, HCAR2, HCK, HERPUD1, HEXB, HEXIM1, HLA-G, HMBOX1, HMBS, HNRNPA0, HOOK3, HOXD1, HOXD9, HS3ST6, HTR3A, HYAL2, IFI27, IFRD2, IKZF4, IL17RC, IL32, INS-IGF2, INSIG2, IRF3, IRF5, IRS4, ISLR2, IZUMO4, JARID2, JPH3, KAT6B, KATNIP, KCNAB1, KCNG2, KCNH1, KCTD15, KCTD3, KHDRBS3, KIF16B, KITLG, KLHL33, KLK12, KRR1, KRT23, KRT9, KRTAP2-1, KRTAP4-6, KRTAP5-1, KRTAP5-2, KRTAP5-6, KRTAP9-1, KRTAP9-3, KSR1, LAMTOR1, LCE4A, LDLRAD4, LHFPL3, LIG3, LOXL1, LRCH2, LRRC24, LRRC25, LRRC3, LUC7L3, LURAP1L, M6PR, MAF, MAPRE1, MARS2, MATK, MBLAC2, MCAM, MDK, ME1, MED1, METRNL, MICA, MMAB, MOB3B, MORF4L2, MOS, MPDU1, MPEG1, MRPL2, MTDH, MTFP1, MUC21, MYBPH, MYL7, NAIF1, NALF2, NAP1L5, NCAPH2, NCDN, NCEH1, NDN, NDRG3, NEK3, NEURL1, NFYC, NHERF2, NHERF4, NIPSNAP3A, NLK, NOP16, NOP53, NPEPPS, NPW, NR2F2, NR5A2, NRARP, NSDHL, NTN3, NUDT14, NUMBL, OR2M4, OR2T2, OR3A3, OR4K14, OR4X2, OR51F1, OR52K1, OR7C2, OXCT2, PAIP2, PALM2AKAP2, PAX9, PCDH10, PCED1A, PCYOX1, PCYOX1L, PGRMC1, PHF20L1, PKN1, PLA2G4C, PLIN5, PMEPA1, POLE4, POTEG, PPIAL4G, PPIE, PPRC1, PRICKLE4, PRMT7, PROB1, PRR15, PRR23B, PRR23C, PRR33, PRR35, PRRC2A, PRRG2, PRSS21, PRSS27, PRSS58, PRXL2A, PSD, PSG9, PTEN, PTK7, RALBP1, RANBP9, RASSF5, RBBP5, RBBP6, RBIS, RBM15, RBPMS, RCBTB2, REC8, RETNLB, RFX1, RFXAP, RGS6, RHOT2, RIPK1, RNF138, RNF222, RPL18, RPL8, RSU1, RTL8B, RUNDC1, RUSC1, RXFP4, SCRT1, SELENOH, SELENOW, SEMA6B, SGCB, SIM1, SLC16A9, SLC1A5, SLC25A1, SLC25A10, SLC25A24, SLC27A2, SLC2A12, SLC2A3, SLC30A7, SLC38A3, SLC6A6, SMURF2, SNRK, SORBS3, SOX10, SP5, SPANXN4, SPMIP8, SPPL2B, SPSB3, SRCIN1, SRRM3, SRRM4, SSR1, STARD5, STH, SULT4A1, SUN2, TAF1D, TAF6, TAS1R3, TBL3, TBX2, TBX6, TCERG1L, TCF7, TEPSIN, TEX13A, TEX29, TEX38, TFR2, TGFB1, THBD, TINAGL1, TLCD2, TLCD3B, TMED2, TMEM109, TMEM121, TMEM132E, TMEM209, TMEM37, TMEM9B, TMPRSS12, TNFAIP1, TOMM22, TOR1B, TRIL, TRIM41, TRIM58, TRIM62, TSBP1, TSFM, TSPAN33, TSSC4, TTYH1, TUBG1, TVP23B, UBAP1, UBAP2L, UBXN7, UFD1, UGT3A1, UNC93B1, USP18, USP49, VCF1, VCX3A, VENTX, VPS37C, WDR24, WDR33, WFIKKN1, WNK4, WNT7B, WNT9A, XTBD1, ZBTB35, ZBTB4, ZBTB48, ZDHHC24, ZGLP1, ZGPAT, ZNF181, ZNF266, ZNF282, ZNF396, ZNF500, ZNF582, ZNF583, ZNF653, ZNF696, ZNF814, ZNF835, ZNF837, ZNF865

Column: 41540_2020_161_MOESM3_ESM.xlsx-Summary_sheet-Unique_genes_U87MG
Caption: Supplementary File 3
Genes (327): ACAA2, ACE2, ADAMTS4, ADGRA2, ADGRG2, ADIPOQ, ADSS1, AFG1L, AGAP2, AGAP5, AHR, AK8, ALAS1, ALAS2, AMDHD2, AMIGO1, AMMECR1L, AMT, AMY2A, ANKEF1, ANKRD30BL, ANKRD34A, ANP32B, AP5M1, APOBEC3D, AREG, ARHGEF1, ARHGEF39, ARL4D, ARPP19, ASCL4, ATL3, ATN1, ATPAF2, B3GALT4, B3GNT2, BCL9, BMP1, BTBD16, BTN3A3, BUD13, C16orf82, C1QA, C1orf21, C2orf81, C5orf63, CA7, CADM4, CAMSAP3, CBL, CBX6, CCDC149, CCM2L, CDH24, CDK16, CDK17, CDKL2, CELF4, CERS2, CHD3, CHIC1, CHRNB3, CHST15, CILP2, CIMAP1B, CNOT10, COG6, COMMD9, CORO6, CSRP2, CTU2, CXADR, CYB5D2, CYP3A43, DAPP1, DCAF8L1, DDR1, DENND4B, DIPK1C, DLGAP3, DNAJC16, DRAP1, DSC2, DSN1, DUS3L, DVL3, DYNC1LI1, EBF3, EEF1A2, EFCAB9, EGLN3, EIF5AL1, ELOVL1, EPAS1, EPOP, ERBB4, ERI3, ERRFI1, ETS1, EXOC3L2, FABP7, FAHD2B, FAM120AOS, FAM53C, FAM86B2, FBF1, FBRSL1, FBXW9, FCRL2, FLG, FOXH1, FOXJ2, GALNT1, GALNT6, GCNA, GLRA2, GLYR1, GOPC, GOSR1, GPANK1, GPAT2, GPD1, GPSM3, GRIK4, GRIPAP1, GTF2A1, GTF2IRD2B, H2BC12, H4C9, HBG1, HDAC11, HMOX2, HMX3, HOXA9, HPCA, HPDL, HRAS, HSD17B7, HSD17B8, IER5, IFITM5, IL22RA2, IL36R, IMPA2, IPO4, IRF2BPL, ISCA1, ITGAM, ITIH4, JADE1, JKAMP, KCNK7, KDM6B, KHNYN, KIAA1191, KIAA2013, KIF1A, KLHDC9, KLHL14, KLRG2, KRTAP12-1, L3MBTL1, LAMTOR1, LIN7C, LMAN1L, LRRC28, LYSET, MAP3K7CL, MAP4K5, MAPK9, MARF1, MAZ, MCM5, MDC1, MEIS1, MEX3A, MGAT3, MIMS2, MIOX, MMP24, MN1, MNMIP1, MOGS, MSL2, MTCL2, MTERF3, MVP, MYBL1, NBPF20, NBR1, NCOR1, NDUFB10, NFKBIE, NKPD1, NKX3-2, NMU, NOXA1, NPAS3, NR2C2, NRIP2, NTN4, NUTM2A, OAZ1, ODC1, OR2A1, OR2T29, OSR2, OTUD5, P2RY4, PAK2, PARP2, PARP9, PCOLCE, PCOLCE2, PELI3, PHAF1, PIGO, PIN1, PLA2G15, PLEKHA3, POU3F4, PPP1R12B, PPP6R3, PRAMEF13, PRAMEF22, PRDM9, PRICKLE3, PRKAG2, PRKCE, PRNP, PRRC2C, PRSS37, PTF1A, RAD23B, RAD9A, RANBP10, RANBP3, RASGRF2, RBM14, REEP4, REXO4, RGPD8, RIC8B, RIOK1, RNASEH2A, RORB, RPS12, RPUSD4, RSPH6A, SAMD3, SBSPON, SCAND3, SESN2, SIRT1, SIRT2, SLC16A5, SLC25A22, SLC25A5, SLC35E2B, SLCO2A1, SMAD1, SMARCD1, SMC1A, SMIM24, SMYD5, SNAI2, SNX24, SORD, SOX12, SOX13, SOX2, SOX4, SPI1, SPINT2, ST8SIA2, STARD8, STRIP2, STX4, SUGP1, SVOP, SYT7, TAAR5, TBC1D13, TFAP2D, TFDP1, TFEB, TGFB3, TIGD7, TM2D3, TMEM236, TMEM45B, TMEM62, TMEM63B, TMEM8B, TMEM97, TMIE, TOMM20L, TRIM27, TRIM67, TRIP10, TRPC6, TRPM4, TSC1, TUBB2B, TXLNB, UBA7, UNC45A, UPK3BL1, USP50, VEGFA, XKR4, XPO6, ZBTB16, ZBTB7A, ZEB2, ZFC3H1, ZFP91, ZIC1, ZMPSTE24, ZMYM2, ZNF22, ZNF267, ZNF467, ZNF486, ZNF629, ZNF687, ZNF710
